Gene lists read by software from the paper's tables and supplementary files (Rummagene). Names were converted to human gene symbols, whatever the organism studied; row order is not kept.

Genes (865): TDP1, LSM11, FBXL7, AGBL4, SORBS3, EPB41L3, NEK11, RASL12, AEBP1, MCTS1, ITM2C, KIFAP3, TMCO4, CNTNAP2, RAB6A, TMEM268, FAM241B, ADAM19, ATP1B1, NOTCH1, TPT1, RAB30, TBC1D9, CDH8, TPI1, SPEN, SERPINI1, CIDEA, SLC40A1, EFHD2, SLC39A12, LRRC8A, IL17D, ELOVL5, RAMP1, IGFBP5, CHGB, CNKSR2, CD200, SLC4A8, GUCY1A2, PSMC4, RET, ATRNL1, RTN1, ZBTB20, ZNF697, RXRG, HTRA1, GRIA3, DIRAS2, DNAH7, ST6GALNAC3, MANEAL, WWC1, C6orf118, GPR37L1, TAPBPL, PHF19, CMTM3, PER3, SMOC1, KIF7, DCAKD, GPR146, ELF1, GPR61, POGLUT3, HEBP1, LRATD2, PPM1H, TNS3, RIDA, BZW2, GLRB, ARHGEF10, MLC1, MAPK4, RYR3, AKAP6, EPHA5, CD99L2, CSMD1, BSCL2, GMPR, DNALI1, MAPK8IP2, ROBO2, GLMN, RPS6, OLFM3, DLL1, RHBDF1, MEIS2, RHOBTB3, TASP1, PANX1, PIPOX, SALL2, TNFSF13, TGFBR3, OSTF1, DSC2, STOX1, GABRB2, GAB1, PRC1, GPR75, TAGLN3, GLI1, GSTM5, SPATA6, FXYD1, FABP3, PRELP, PDGFRL, PTGDS, COL4A6, ALDH1L1, CCDC190, CA8, GABRA4, GRIK2, CLTA, ITGA6, CSMD3, RHEBL1, PHF21B, ITPKB, RPS3, MCC, SNED1, PRKCE, STEEP1, DYNC1I1, STOM, PTAR1, PLTP, CAVIN1, PCDHB4, ADCY8, UGCG, PGRMC1, NPL, SS18, P2RY1, TLE1, COTL1, MCM4, SERPINE2, GLUD1, RHOC, DAP, MAPKAPK2, NOTCH2, KCNF1, FAM111A, PAQR9, TTLL9, PLOD2, PC, TTBK2, STK33, COX5A, SNX10, NUDT6, NXPH2, KCNK10, DARS1, ITGB4, TSPYL4, DLC1, REPS2, SMAD9, CMTM7, MET, DYNLT1, JUP, SCN1B, BCAR3, FGF1, CACNA1D, FGFR2, MIF, RAPGEFL1, B4GALT1, BMERB1, CYP2J2, DRP2, LAPTM4A, MCHR1, HMOX2, PPP3CA, CSRP1, PLD3, RFX4, TBC1D14, LFNG, DNMBP, HIPK1, CD83, GABRG1, HSPB8, CHRNB1, PBXIP1, DNAI4, GRIA2, SLC2A13, SRI, GALE, ALDH2, HECW2, HEPH, ARHGAP6, GOLM2, TSPAN13, GATM, RAB34, AKAP12, CDH22, PPP1R3D, DLGAP1, SGCE, EGR1, DDAH2, ARMC3, LDHA, BCL2L2, NOG, SLC2A12, SEMA7A, PIK3CB, BAZ2B, FKBP5, MGST1, RIT2, BRCA1, VANGL2, EGLN1, GSN, NFIA, SLC25A14, DPP6, DHRS3, TEX15, EFEMP1, MDFIC, TEX9, TFDP2, ABCC12, ADIPOR2, LRRC49, PYGM, ASAH2, ASNS, F2R, NOPCHAP1, PON3, INPP5D, NUP188, NT5DC3, GRM5, MAOB, ZNF25, NETO1, SPMIP4, TSPAN33, SYN2, TLR4, NEGR1, DNM3, TMEM100, FTL, ADAM33, SNCAIP, SAMD9L, MSI1, MORF4L2, LGI1, GPRASP3, HFE, MORC4, AGT, SVOP, INPP5F, DCBLD1, RAB27B, TJP2, CGNL1, FBLN1, GABRG3, SERPINB6, CAPG, SLC25A35, ACBD5, FGF2, KCNAB3, KCTD2, CST3, ANKRD35, NCOA7, LGI2, VAT1, HADHB, CCNDBP1, LONRF3, PPP2CB, DEPDC5, PHYHD1, PCDHB5, BMPER, COMT, GDF11, RNF128, PLEKHG1, ALDH9A1, NTN4, BBS7, PDZD7, ITPRID2, RARRES2, KCNJ10, DMPK, ETFA, CSTB, SYT5, PCYT1B, CD302, HYLS1, LRRN1, PLEKHB1, GRM8, ZFHX4, ADAM23, SLC6A15, SLC2A6, H1-2, DRC8, SNTB1, TIMP3, LGI4, ARID5B, UPP1, PPP2R1B, HOOK1, UBLCP1, TPD52, ZHX2, PTPRO, TMEFF2, EBP, MANBA, ARK2C, EIF4EBP3, OSBPL10, PGM1, C1S, TCERG1, BCKDHB, EPHB6, TUBB3, LRP11, RGS4, CAB39L, DLEC1, PPP2R5A, KIF6, KCNJ9, ACTR3B, CLN5, LRRC34, FBXO30, PHGDH, RRAS2, EPHX2, KCNN3, TPD52L1, GALM, ACAA2, TTYH1, VARS1, CNTNAP1, NR1H3, IFT88, CRYM, TBC1D16, RDH5, TNFRSF21, NPC2, GPHN, CHPT1, SCN8A, DENND2A, GFAP, SUCLG2, PRKCH, CD59, ELOVL4, ADI1, CTSH, LOXL3, FADS6, ATP13A4, VGF, PLPP3, FBXW4, GLRX, WASF3, PTGES2, NPM3, ARL4D, EAF2, ORMDL3, HIVEP2, HABP4, AP3M2, SELENOP, KBTBD8, RFX2, MRAS, DUSP18, SLC16A9, BMP7, STMN3, FRMPD4, PDK4, ZNRF3, TRIP6, CFAP418, BCAT1, TP53BP2, TMT1A, SLC25A18, REEP1, SLC3A2, PIK3CD, NAP1L3, ZNF217, PSD2, FOXJ1, CAMK4, MXI1, GAS1, P4HA1, SNAP23, SSTR2, SLC4A4, MAP6, SYTL4, CDK5R1, SLC16A1, ALDH7A1, ANK3, MERTK, TOB1, RASSF8, CEP78, SRPX, BDNF, TEAD1, ID3, DRC10, SUSD1, RPS13, COPG2, UNC5D, ITGA7, ACAT2, ABCC4, DDAH1, FLRT3, STAU2, QNG1, OGDHL, ACOT7, DGLUCY, IL1RAP, CACNB4, SLC16A7, SOCS4, ANG, EGF, NXT2, ATP6V1B2, BEX3, CLU, ME3, MAL2, SPON1, KLHL5, BTBD7, GNA13, B3GAT2, GLI3, PLD2, YWHAG, NKIRAS1, ZDHHC2, EIF5A2, PCSK2, AKR1C3, MAP1B, PEX11A, ADD2, S100B, MTMR10, RGS3, SFXN1, JAM2, AMOT, RNF182, GPT2, FYN, CD47, PARP10, SMOX, SORCS3, TUBB2A, ATP1A2, ID4, PLK2, HCN1, PPIL6, ATP5F1D, PAK3, CCNB1, MAPKAPK3, CHL1, GM2A, EFNA4, KLHL27, MITF, GDPD2, SLC39A11, DLG3, CXCR4, KCNK1, CORO2A, CRB2, RASGRF1, ATOH8, HS6ST3, TTPA, SLC7A2, RGS7, FGF9, HKDC1, PREPL, ST8SIA5, CGREF1, MPP7, KHDRBS3, DYNLRB2, ICA1, EPCIP, SLC35F3, TOB2, LIN7B, HEXB, GAD1, IL17RD, RXRA, TSC22D3, MSRB3, COPZ2, SYT1, NUDT11, EFHC2, ACOX2, OLFM1, EYA1, PON2, ATP8A2, MEF2C, SH3BP5, DLG2, SLC9A9, NELL1, TSPAN6, GABARAPL1, GJA1, CYS1, PTPN13, PLCG1, MEF2A, PRKCZ, UBAP2, RFK, STK32A, ANXA3, PTPRZ1, STMN2, PRDM16, ATP6V1G2, MRO, DECR1, EEIG2, RND2, LTBP3, MYO5A, BMPR1B, CNTN5, ARHGEF3, MTMR7, NLGN1, EEF1A1, RELA, ACBD7, SAXO6, SLC30A1, CYP4V2, SEC24D, ZIC1, TRAF1, KCNJ16, SLC6A11, EPS8, CADPS2, NEO1, ATCAY, CA10, SLC15A2, NARS1, GNL3, SYT9, TNFRSF11B, SAP30, DAAM2, PVALB, BYSL, FMNL2, PDE9A, SNAP91, ADCYAP1R1, SEPHS2, CCNA1, MAPK6, PTPN21, SELENBP1, KCNA2, SFXN3, PRKG1, CORO1A, MSI2, RAP1B, PRSS35, MTUS1, PPP1R14C, UBE2T, GRAMD2B, PLEKHF2, LTBP1, MAP2K4, ABLIM1, NTSR2, AFF1, BCAN, ASPH, PSD4, FGF12, LMO4, LPGAT1, C1QL3, ADRA1A, RAB6B, NRBF2, VAMP2, ELMOD1, PLCL2, SOX12, TCF7L2, CAMKK2, TUSC3, MSN, DDB2, LRMDA, GNG2, NPAS3, MYORG, UCHL1, TTC7A, DDHD1, QKI, PEG3, ALDH4A1, ELOVL6, DYNC1LI1, CXXC5, CHST7, SOX13, NR2E1, FNDC4, STON2, CDH11, CD109, C10orf105, DPY19L3, RNASE4, CYP27A1, ECM1, PHKG1, SLC8A3, ZNF521, ECM2, ZNF438, LRIG1, PSEN2, TSPAN3, DPYSL3, PPM1E, MR1, PDXP, MYO6, BDH2, ARHGAP20, APOE, GALC, GPRC5B, TCEAL5, FZD7, ASCL1, GPR137B, PMP22, RAB31, IFT140, CACNA2D1, BCAT2, DRC9, GPI, NT5E, ATP1A1, STXBP4, NFIB, NRN1, CTF1, BRD7, LRRTM2, CCDC8, PCSK5, GLI2, SLC8A1, ABCA1, TCEAL6, OPHN1, GAS7, TSPYL5, HMG20B, CES1, NGEF, TRAK1, NELL2, ADAM22, TUBB, ADAMTSL3, NKRF, STAT1, SLC7A11, SLC4A10, IGSF1, MAPK13, CITED1, DOCK4, HEY2, SLC20A1, ADAM11, SOX5, IARS1, IGSF3, UTRN, ENAH, ADD3, SV2A, ARHGAP5, DDIT4L, SRD5A1, ARMCX5, C5, MAPK11, PGK1, MAP3K13, LMAN1, HPRT1, RAB23, PRCP, NUAK1, ARHGEF6, MCF2, RGS6, EMP3, LGMN, CDH13, SRGAP1, RTN4, ZC3HAV1, NTRK3, FZD1, IRAG2, SPARC, ANKIB1, FXYD6, ASRGL1, GAP43, ANKRD45, AK3, DHTKD1, UCK2, OPCML, ARL4C, CAMK2D, ADAMTS8, ACACB, RIN2, TULP3, SIX5, INHBB, SYT12, CCDC40, ZNF462, TCF12, RABGAP1L, GPC5, FAM81A, GCDH, TMEM47, NFATC4, BBOX1, TSC22D4, TNFSF12, YES1, KCNH5, SDC2, SLC30A10, CPM, YPEL4, CDC7, RYR2, SLC25A25, DBI, OGFRL1, PGBD1, CRYL1, GPC4, DIRAS1, TUBG2, NCALD, PFN2, DAG1, IL13RA1, LCAT, AASS, PAK1, CDC42EP4, TRIM37, ERBIN, LDLRAD3, CAMK1, KATNAL2, B4GALT6, REEP5, WDFY2, APBB3, ABCA5, CYRIB, DGKI, BCL2
Column: 40478_2018_642_MOESM1_ESM.xlsx-Table_S8GJA1_centric_network-Unnamed_1
Caption: as previously described [38]. Briefly, total RNA was isolated using Qiagen RNeasy kit, and **1**  Tables S1. Clinical and pathological traits, brain regions analyzed by transcriptome profiling, and sample classification with respect to the severity stage of each trait. Table S2. Correlations between GJA1 expression and individual phenotypical traits. Table S3. Differential expression analysis. TableS4. Covariables' impacts on GJA1 association with AD traits. Table S5. Gene ontology analysis. Table S6. Intersection of GJA1 gene signatures and AD gene signatures. Table S7. Intersection of GJA1 gene signatures and the khiki module. Table S8. GJA1_centered genetic network analysis. Table S9A. GJA1 DEG signatures (AST+NEU) overlapped with brain cell type specific gene signatures. Table S9B. AST+NEU vs AST in Gja1 (-/-) or (+/+) DEG signatures overlapped with brain cell type specific gene signatures. Table S9C. differentially expressed genes in neurons upon GJA1 KO or not in astrocyte and neuron coculture. Table S9D. Difference of change degree in AST+NEU_vs_AST_Gja1(-/-) vs AST+NEU_vs_AST_Gja1(+/+). Table S10. List of primer sets and Universal Probe Library (UPL) probe for qRT-PCR. (XLSX 234 kb)

Genes (432): LRRC34, TEAD1, LRP4, TMT1A, PLCB3, NR1H3, SLC44A3, LDHA, MAOB, GADD45G, CDH7, PDGFRB, CTDSPL, DLC1, RHOC, TMEM268, FAM111A, SMAD5, RIDA, LAMB2, DNAH7, CASKIN2, DOK1, HEY2, CAPG, RAB9B, GMPR, SUSD1, MYO6, ARHGEF10, RARRES2, KCNJ16, SLC7A11, AKR1C3, BBX, IL6ST, TLN1, CORO1A, GPAM, POU3F2, GPRC5B, GFAP, POGLUT3, AHNAK, MPP1, YARS1, ZIC2, CGNL1, OSBPL10, GDPD2, PLSCR4, CA8, CRB2, COL4A6, APOE, BDH2, DDAH1, TLR4, RAB31, TRIP6, CNN3, AMOT, TBC1D2B, HMGCR, SLC39A12, DNALI1, ITGA7, LGALS8, CTSO, NDRG2, BYSL, ZHX1, ARMC3, ERBB2, PDLIM5, BOC, GRAMD2B, MCC, PTPN13, SMO, MAPK6, EVC2, SDC2, DRC9, ASNS, BTBD7, FGFR2, SNCA, TAX1BP3, DDAH2, SPATA6, SLC16A7, SASH1, KATNAL2, TGFB2, TRIM56, ZBTB20, CDH12, SRI, BMP2K, EPCIP, LOXL3, NDE1, CNKSR2, SNTA1, ALDH1L1, GPR146, MSRB3, PIPOX, ACADS, AGT, TXNIP, NTSR2, CRYM, SUCLG2, RAMP1, CCDC8, EPHA10, LGI4, ITGB5, NID1, PLCD1, F2R, SLC6A11, NTN4, ROM1, PLTP, CCK, CIAPIN1, CHRNB1, SAMD9L, USP53, ARHGAP5, CHDH, ITGB8, DDHD1, BAG3, COX5A, PHEX, WWTR1, FZD7, PBXIP1, FKBP10, DAAM2, SOX2, CPNE3, IGSF1, NRBF2, DDR1, CDC14A, PLEKHF2, PRSS35, SOX9, LIFR, CHPT1, GPM6B, SERPINE2, DTNA, CORO2A, SORBS3, ASPH, TSC22D4, CXCR4, IL17RD, HEPH, PLEKHB1, ANXA4, MYO10, GAB1, GALM, LAPTM4A, SLC2A12, ANXA3, SH3BP5, TJP2, KCNJ10, NARS1, ACOT7, PHKG1, SERPINB6, MGST1, ADCYAP1, NPAS3, DCBLD1, MR1, ATOH8, CD109, BCAR3, LAMP2, EMP3, FBXL7, NXT2, SLC4A4, HIPK1, SLC16A1, GJB6, PPP1R1B, GNG5, FGFR1, LBR, CCDC190, NFIA, GLIS3, LRATD2, UPP1, ACACB, MXI1, MAPK4, PDGFRL, LRRC1, TUBB, CYP4V2, MTMR10, ARHGEF3, PLCD3, ADD3, ITPRID2, CLU, ACADVL, TCEA3, GPR37L1, TMEM47, IL11RA, AGPAT5, RET, RIN2, AEBP1, MORN2, SLC7A2, NOTCH2, CPT1A, ERBIN, SLC14A1, PTTG1IP, UTRN, ADIPOR2, VARS1, S100A13, MPP7, MDFIC, VSIR, BZW2, CMTM3, AASS, PON2, CPT2, ADAMTSL3, ZC3H8, SELENOP, TPP1, CAPN2, SGCE, SDC4, AK3, PLXNB2, PELI2, ITPKB, POFUT3, IGSF11, LDHD, RAB13, SORBS1, TJP1, ITM2C, PTPN21, ACAT2, PRRX1, ATP8A2, MSI1, EPHX2, ATP13A4, PTGDS, GLI3, CTDSP2, IGFBP5, HSPB8, CPE, PXN, EYA2, SNAP23, CCDC40, VIM, DAG1, CAVIN1, SNTB1, PLCE1, RDH5, TCF7L2, ID3, PLD2, DNMBP, C1QL3, TTPA, RHOBTB3, ANKRD35, RAPGEF3, ZFP36L2, TRPM3, GM2A, CTNNA1, IARS1, DBI, TNS3, ID4, ELOVL6, CXXC5, GALC, ANTXR1, KCTD11, BMPR1B, EFEMP2, DNAI4, RFX4, TST, SMAD9, CDC42EP4, SMOC1, PARVA, COPZ2, TNFRSF11B, SPARC, DAZAP2, LGI2, TIMP3, ADI1, PRELP, ZNF521, ECM2, SLC2A6, CYBRD1, FYCO1, PLPP3, ALDH6A1, CD302, GNA13, MYORG, AGTRAP, SAMD12, SPON1, C5, STEEP1, SLC15A2, PIK3CD, INPPL1, BCAT1, DYNLRB2, TRAF4, TRAF1, LGR4, DDIT4, FCGRT, AKAP12, XKR8, NR2E1, CLDN10, BTD, FAM107A, NFE2L2, ABCC12, JAM2, AXL, FOXJ1, GJA1, EPHX1, PDK4, CST3, GSTM5, HADHB, KIF6, LFNG, HADHA, TEP1, LDB2, SALL1, DHTKD1, BMPR1A, ABCC4, SLC12A4, WWC1, CARHSP1, CTF1, RASSF8, MAPK13, GSN, KLF3, FXYD1, RSPO2, RHBDD1, TMEM70, PER3, ABCA1, ACTN2, YAP1, ECHDC2, MTUS1, CTDSP1, REEP1, KCNK1, RFX2, KLF15, SLC16A14, RBMS3, P2RY1, PLEKHA7, S100B, C1S, PLXNB1, NTRK2, PHYHD1, NECAP2, SLC1A3, ANTXR2, ABHD4, GEM, RNF135, CDKN2C, TFDP2, CFLAR, BCL2, GLUD1, PRDX6, PMP22, ANXA5, FKBP5, PAX6, C10orf105, MIF, TUBB3, DECR1, TEX9, MLC1, SOX21
Column: 40478_2018_642_MOESM1_ESM.xlsx-Table_S8GJA1_centric_network-Unnamed_8

Paper: PMC6303945
